Gene lists read by software from the paper's tables and supplementary files (Rummagene). Names were converted to human gene symbols, whatever the organism studied; row order is not kept.

Genes (5): CYP2D6 CYP2C19 CYP2C8 CYP2C9 CYP1A2
Column: jco-43-3788-s003.pdf-115-CYP_Enzymes

Paper: PMC12711264
